Source: Rummagene, which extracts columns of genes from supplementary tables. Genes are given as human symbols even where the study used another organism, and not in the table's order.

Genes (253): RPS6KA4, GALR2, CDC25B, PIM2, DHRS11, ZDHHC24, PTPRR, DBP, NRBF2, FANCA, VWA8, RSPO4, SSTR1, PABPC1L2A, SYN1, ADAMTS5, CNTNAP1, GRK2, HAS3, RNF26, ZNF668, SHFL, TMEM106C, GAREM1, SGSM1, RDH11, ZNF592, TOP1, SLC29A2, NUMBL, AP4S1, FAM110A, MPP3, TCERG1L, GMPR2, RTL10, ERVK3-1, CEP76, EDN3, MATK, ZNF839, SHROOM2, KCTD17, PKD1, LAMP5, ASMTL, KCNJ4, ULK1, RPRML, PPP1R13B, LRRC37B, TTI1, SEZ6, CNTN5, GNB3, GABRB3, C12orf75, KLHL42, SLITRK5, COG1, PTPRA, AKAIN1, TRIP11, LIN52, REX1BD, MAPK8IP2, SULT1A4, AKAP1, ITFG2, MIP, LTBP4, NEFH, FTO, ZNF106, TIGD7, NRXN2, RRP1B, PLD6, USP47, SRC, UBE2G1, HSD11B2, CSNK1G2, RAD51D, TUBG2, DRG1, PWWP2B, PHOSPHO1, PDCD2L, GGA3, TMED3, XBP1, WDR88, JOSD1, HEXIM1, LYPD5, CHRNA7, CPEB1, ATRX, ZIK1, MLX, ACOT4, CHP1, COCH, CSNK2A3, GLS2, HDHD2, STXBP6, SLC35F2, NUAK1, TULP2, NR2E3, AKAP10, SMARCD1, KCTD4, SPRING1, OTUB1, P2RX5, MYBBP1A, PSMD11, SPATA7, FOSB, CIC, EPOP, NDEL1, TOX3, NLRC3, GTSE1, TBC1D16, RGS6, RLIM, NXPH3, PEX26, KRT17, GOT2, ZNF556, HS6ST3, GLB1L3, ZNF48, NAA20, ADAD2, SLC35G6, LSM12, PVALEF, ANO4, RAB22A, TUBB3, CALM3, PPM1E, ADISSP, MRM3, AMN, EPS15L1, TP53I11, UCHL3, SUGP2, ANO5, G6PC3, ZFP3, ZFR2, ANKLE2, FIGNL2, PPP1R3F, IRF2BPL, THYN1, MAPK1, DOK6, ZNF567, STAC2, CA7, TRAPPC2, PDE1B, SHANK3, TTC12, ZNF335, FRAT2, C19orf73, FBXW9, GNAS, SLC1A6, DGAT2, SLC7A6, ACAD8, NOP9, ELAVL3, MYPOP, AP2A1, PCBP3, P4HA3, MGRN1, R3HDM2, MTFMT, SGSM2, PTCHD1, NAPB, ZNF653, FANCM, GLYR1, SUCLA2, THAP10, LSM14B, DDX55, RPUSD4, MAP2K4, NCAN, IL17RA, COASY, CARM1, MGAT3, RADX, MARK4, NDFIP2, SVIP, TLE6, PIP5K1C, SLC39A6, TMEM62, C17orf75, TXNDC11, DGKH, ZBTB45, CDYL2, APPBP2, BLOC1S3, CDH3, ELL, IGF1, TM6SF2, NLRP2, NAPA, GABRA5, CKMT1B, POU6F1, WDR45, SPRN, TMSB15A, GSK3A, LIG4, CHGB, ATP23, ZNF829, PLD3, POLR3F, PCDH8, OTUD5, PARN, BEX1, DLEU7, OR2C1, IQSEC3, DGKE, NRSN2, HRK
Column: elife-70779-fig8-data2.xlsx-Raw_enrichment_results-Unnamed_746
Caption: of the adjusted p-value of each term. See also Figure 8—source data 1 and **Figure 8—source data 2**  Enrichment results of the genes in the consensus module (colored ‘turquoise’)

Genes (255): NLE1, RIC8B, JOSD1, ZNF584, NUMBL, RTN2, COL2A1, YIPF2, GLS2, STRN3, SLX4, MED9, PRDM11, ALOX15, SRPRA, TJP3, WNT11, CCDC87, SEC23A, ZNF597, RTTN, ATCAY, SS18L1, TMPRSS6, ZNF530, PPP2R2D, SPIRE2, AMFR, RAB26, PSMD11, SENP8, PDXK, USP27X, ZNF222, RRP12, OTUD5, PTHLH, TMEM74B, SHANK3, CAMKK1, NIPSNAP1, MIEF1, FLRT1, LRRTM3, CDK5R1, SENP3, TMEM121B, MTMR4, BECN1, CA11, RNASEH2B, SCG5, CDH3, CDH22, PNMA1, PPIP5K1, PDCD7, ERC1, CDC25B, LMO7, ASMTL, CORO6, UBOX5, DHDH, GNAO1, TTC8, HDAC5, INSM2, SLC17A7, ECSIT, SPNS2, RTF1, CFAP119, ARHGAP44, HEMK2, ABAT, ACOT9, RASGRP2, TGM1, TIMM22, GARIN5A, GABRA5, ZNF829, RLIM, CLCN4, PAK5, GRB2, VAPB, NUP88, SGSH, MPP2, AKAP1, LETMD1, LSM14B, CERK, TMEM145, NPIPB12, FMNL1, PPP1R12C, USP47, ATP6V0D1, AKAP8, MDGA2, CIPC, PRPS1, INHBC, ZNF585A, SLC16A7, TPTE2, EXOC3L2, UPK1A, ZNF441, AKAP11, NUDT15, STRN4, AP3B2, PITPNB, PPP1R1A, DCAF4, ACVR1B, KREMEN1, YJEFN3, CTIF, PCNT, OXGR1, ZNF57, NPEPPS, MLX, CYP2E1, CENPN, ALPK3, PGK1, FANCF, PGM2L1, ACYP1, SLC35A2, MAGEE1, CNTNAP1, ACTN1, TRAF3, MINAR1, NOVA1, LRP3, GNA11, GPRASP2, CTSF, DNAL4, CKMT1A, ZNF689, ARVCF, MOCOS, RETREG3, TMEM59L, POLR3B, TRPC6, BLCAP, RNFT2, IGF1, GLB1L3, NTRK3, AP1S2, NPAS4, PTGES3, PRSS8, G6PC3, B3GAT1, USP5, TCEAL1, KLHL1, DKK3, BCAS3, ANGPTL6, ACLY, DGKH, ZC3H7A, RHBDL3, KLHL26, FBXW8, RNF157, SSTR3, FBXL20, SEH1L, GABRG3, NOMO1, TDRD9, ATP1A3, RSPO4, MRM1, ANKRD13D, EIF4ENIF1, DZIP1, BTBD2, PTPRT, LASP1, WFDC1, IRS2, GDPD1, CHTF8, RRAD, ZNF174, DRD2, USP22, CCDC34, KCTD2, NYNRIN, GLYR1, NRSN2, NR2E3, CDH8, ACAD8, ERICH6B, HAPLN4, PUS1, NXPH3, ZSWIM9, NRIP2, NOL4, PPM1F, GRK3, DBNDD1, SLITRK1, PANK2, MNT, NUAK1, POLR1G, EDN3, HSP90B1, FAABTP, HAS3, TRMT6, EPB41L3, ARMC6, NOVA2, SPOP, USP2, SLC4A8, NRXN2, TNPO2, SCRT2, TMEM191B, NUDT10, INPP5A, SEC23B, MYH10, MED26, LGMN, C11orf87, SYNDIG1, ARHGDIA, SLC32A1, ASMT, CFAP61, TRMT61A, LRRC57, MAZ
Column: elife-70779-fig8-data2.xlsx-Raw_enrichment_results-Unnamed_747
Caption: of the adjusted p-value of each term. See also Figure 8—source data 1 and **Figure 8—source data 2**  Enrichment results of the genes in the consensus module (colored ‘turquoise’)

Genes (256): ACTR5, BRMS1L, PGBD4, BORCS8, ZNF385C, INO80C, SHROOM2, UTP4, METTL15, RAP1GAP2, AP4S1, TRIB3, ELAC2, ATXN7L3B, MARK4, TDP1, TANGO2, MLST8, AP5S1, RPS6KA6, LRRC4B, PRIM1, TP53RK, RNMT, EVPL, KLHL26, TUBG1, TXNRD1, TSC22D3, ZNF223, CEP126, ENOX1, LANCL3, PRMT1, ATP1A3, BMP2, HTR2A, STIP1, XBP1, CDH13, RIC8B, RPAIN, IQSEC3, ENO2, SUMO3, TAFA5, METTL2A, GVQW3, NPTXR, SVIP, PIP5K1C, PELI3, ARNT2, COCH, RASL10A, NUDT21, NOS2, FAM110A, HAUS2, MICAL2, WNT5B, DPYSL4, GALNT9, HRK, HOMER2, AMN, PEX26, NEUROD2, DEPDC5, RSPH14, SSTR3, MTMR4, GNAS, RUNDC1, AKAP11, RABGGTA, SRSF6, LSM12, UBE2G1, CARMIL2, ZNF875, ACR, MAFG, PPP6R1, APMAP, ENTPD6, SYCE1, SCAF1, AP3D1, NTRK3, CES3, GABRG3, FHOD3, HS6ST3, WIZ, SENP8, GPI, BECN1, RTN2, ZNF77, FNDC3A, FASTKD5, AP2B1, MATK, NUDT11, MEGF8, CRK, SORD, DNAAF2, RAI1, ZW10, NAGPA, ATOH7, SEZ6L, PLXDC1, RNF24, USP10, POLD3, TFE3, PDXDC1, IFT38, ARHGAP20, TMEM38A, GPRASP3, CABP7, INTS6, EGLN2, TRAP1, MYBBP1A, CRTC1, MYCBP2, DUSP14, NLRC3, PRPSAP1, MAP3K14, CBLN2, PIM2, NUP93, PARP6, INSM1, RTBDN, INHBE, EFNB3, CCDC87, PRSS36, ZNF441, FBXL19, EXOSC1, SNPH, ASMTL, ADSL, TANGO6, GLB1L2, ZDHHC22, ZNF93, RETREG3, RBBP7, MINK1, PNMA8A, RHNO1, LRRC37B, ADGRA1, TIMM29, PTGES3, LSM14B, FIGNL2, TMEM200C, ZFYVE1, TM6SF2, ABTB3, ARHGEF7, ZNF69, APBA2, SLC26A11, PDXP, LHB, BAG5, ATRX, ZBTB7A, RNF41, ESRRB, SS18L1, TAFA2, TMUB2, FAM117A, TMEM143, NMRK2, MAP4K2, PROSER3, ZNF540, PFKM, SPTBN2, TAMALIN, ZNF410, C17orf75, P2RX5, DGCR6, CDK5R1, YPEL2, MZT1, FOXRED1, PRRT2, FUT1, ITPKA, TIAM1, SLITRK5, TMEM186, ICAM5, CHGA, CILP, ARMC7, PPP1CA, THY1, SPOP, RCVRN, CSRNP2, DOC2B, DET1, FBXO33, CCDC91, TCF25, MPHOSPH8, IL17RA, RASGRP2, STXBP6, CFAP119, DYM, RSL1D1, MAZ, OPA3, TESC, HRH3, WDR76, VSTM2L, ZNF830, BRI3BP, ANKEF1, ZNF134, NUDT10, ZNF324B, ASPG, HCCS, NIP7, HDAC5, TRIM37, BEAN1, KPNB1, GLB1L3, ZNF574, DKK3, RAP2A, MAGEE1, FKRP, NT5DC3, PLEKHD1, SYT13
Column: elife-70779-fig8-data2.xlsx-Raw_enrichment_results-Unnamed_748
Caption: of the adjusted p-value of each term. See also Figure 8—source data 1 and **Figure 8—source data 2**  Enrichment results of the genes in the consensus module (colored ‘turquoise’)

Genes (253): ZSCAN29, NGB, MOAP1, OXGR1, ENOX1, GCAT, ZNF682, IPO5, KNDC1, NOTUM, MDGA2, PSPC1, STK32C, FITM2, PARP6, TUBG1, TAC3, SHROOM2, PGK1, RAB9B, STX1B, RNF24, PRIM1, MAP2K1, TMEM179, PNMA8B, TLE6, AP1B1, PPM1E, GOLGA8H, CNFN, CRHR1, CDADC1, CABLES2, DPF1, NIP7, SLC35C1, HROB, HS3ST3B1, FAM161B, PARD6A, TRAP1, SEC23A, MAP4K2, PTGR3, TOM1L2, PGAP3, LSM14B, FAR2, KAT7, BTBD1, EPS15L1, ARL2BP, CCDC177, OCEL1, FBXL14, ANKRD52, SYT3, TBC1D10C, ENTREP2, HUNK, MAGED4B, ADARB1, KCNA4, SUGP2, GRIK4, ACE, SPTBN2, KCNK4, SYN3, ERCC2, ADRA1D, BMAL1, NR4A1, GSK3A, DDRGK1, OBI1, TMUB2, TMEM272, CAMTA2, TBC1D3L, NUDT15, JPT1, FKBP1A, EID3, MICAL2, TMEM74B, ASIC2, NOVA1, LTK, NUDT11, TSPAN7, INSM2, TUBA8, GLB1L2, TRIM69, ITGA3, TRIM72, CRTC1, CBX6, NECAB2, PLCXD1, PRMT1, CIPC, CPT1C, CELF4, HAS3, DZIP1, GALR2, CDIPT, PITPNM3, RTN4R, NLK, MESP2, PRDM4, ARIH1, KCND1, CACNB1, NHS, ATXN7L3, RBP5, PGP, YPEL2, TIRAP, SS18L1, MYO5B, MAST1, PAK3, ZNF69, CAPN5, YJEFN3, HDX, PPM1H, QPCTL, CCDC120, TMED6, SERP2, ATRX, ZNF324, MRTFB, NLRC3, SULF2, FDX2, TBKBP1, ZNF671, PPP1R13B, RIC8A, ANKRD24, ST13, KIF5A, ATP2A3, PSMD11, GNAZ, MMS19, SPNS2, KIRREL2, MOV10L1, PDXP, PDCD2L, SYNDIG1, DPP3, TMX4, ERC1, ABTB3, CLTCL1, ADCY9, VAT1, PHLDB3, CHD3, FBXW8, CEMIP, UBE2O, XKR7, TSPAN9, MSL3, DET1, PDYN, CLTC, POLE, RASL10A, ZNF563, PTPRM, PTGES3L, PPP2R5B, TEX29, TUBB3, CMTM1, CSNK2A1, GAS7, SYNGR4, CYP2A6, TJP3, P2RX5, STRN3, PMM2, OPA3, GNG7, SLC9A5, GRIK5, SLC25A16, NPAS1, ALOX15, CILP2, B3GAT1, KCNC2, ASB8, POU6F1, PRPS2, BRSK1, ZFR2, RRN3, BIRC2, SLC43A2, LIAT1, CCDC34, AACS, SLC12A6, CCDC157, CLCN4, CHRDL2, KLHDC2, KLF5, SACK1D, NBR1, ZNF235, SNAP25, ENDOV, ALG1, ASPHD2, AFG2B, FBXO21, SIK2, ESCO1, TTI1, LIN7B, RIOX1, RASL10B, C16orf95, RAB3D, KCNH4, CADM1, NOP9, DHDH, PRRT2, LIG3, SLC39A6, HSP90B1, ACVR1B, TRMT61A, CALM1, SYT12, ENTPD6, OGFOD1
Column: elife-70779-fig8-data2.xlsx-Raw_enrichment_results-Unnamed_749
Caption: of the adjusted p-value of each term. See also Figure 8—source data 1 and **Figure 8—source data 2**  Enrichment results of the genes in the consensus module (colored ‘turquoise’)

Genes (255): ARHGAP44, NUP88, PAK1, RNF157, BBS4, TERF2, ATP7B, BMAL1, ADCY9, XRCC1, PRDM4, AP4S1, LMO7, CS, COQ6, DEF8, B3GAT1, POLR1G, SYNJ1, RPAP1, CPT1C, CABLES2, CORO7, METTL15, KCNAB3, BRMS1L, TMEM97, MN1, ZC3H7B, PRPS1, SLC8A3, DCC, RILP, RPRML, CMTM4, SCRT2, ZNF575, GDPGP1, TUBGCP4, BAG5, KSR2, ZCCHC18, MSL1, TLE5, PGK1, OTUD7A, ZNF93, NIPSNAP1, RAI2, DNAAF9, KRABD4, TOP6BL, RAD23A, KCNH6, GINS1, RBFOX1, PARN, TMED8, FRMPD4, TMEM132E, ZNF233, RAP2A, ANKRD54, LRTM2, GALR1, HOMER3, PDK2, DMWD, FNDC3A, HSD11B2, TTC19, NAB2, GRIA4, MRPL10, CYGB, COASY, TRAPPC6B, CIAPIN1, CELF6, SHANK1, IQSEC3, ANKRD2, ZNF653, MAGED2, YIPF2, UBR7, MAP2K4, SDR9C7, ARL2BP, PCBP3, GID8, GGA3, ASMTL, BBC3, RUNDC3A, TAMALIN, MYBBP1A, WDR45, GID4, SHD, SIPA1L3, DUSP3, TRPC5, KIAA0753, STK35, ARHGEF25, GALR3, SLC35D4, CDK5R1, PLCB1, SLC35E4, ABHD8, KANSL2, ATCAY, DPY19L2, GRIN2D, BMERB1, SLC30A4, TUBGCP2, CLSTN3, CALM3, SLX4, TBCEL, RAB12, ZNF711, ADRA1D, SNPH, GNB1L, CDCA5, KRT86, TESC, CEP170B, ASB16, TMEM132C, CYP2A7, PPP1R9B, RAC3, TDRD9, LPCAT4, SKA3, GRK2, GLTPD2, ARMC6, NSMCE3, BTBD10, ACOT4, PGAM5, ZNF878, OSBPL8, ZDHHC24, ARL14EP, ZSCAN1, ZNF57, HAPSTR1, GLT8D2, SOX1, PDYN, STAC2, ISM1, CBX7, CDIPT, ZPR1, SERP2, NIP7, YWHAB, SLC41A2, NRSN2, YPEL2, PANX2, IL11, AP1B1, KPNA3, SIAH3, LCTL, MEX3B, CAMKK1, ATXN7L3, HS6ST3, CATSPERZ, SLC4A8, KCNB1, NBR1, PBX4, NPTX1, TFE3, CIC, TMEM191B, FAM156A, MOCOS, THAP11, ZNF668, DEDD2, CATSPERG, VCPKMT, QPCTL, CRY2, WSCD2, COCH, TMEM63C, NYNRIN, SS18L1, TRAPPC2, CLTC, RAD51D, RNPS1, FDXACB1, APOOL, ALKBH6, ENTPD6, TOP1, C20orf203, PITPNM1, PWWP2B, CHRNA4, PARP11, CCL3, NDFIP2, ZNF30, SLC32A1, SLC35E1, DDX21, BCR, ZNF626, ARK2C, PPP2R5B, XRRA1, CA4, STK24, MESP1, FBXO31, TMTC1, UBE2G1, SLC38A8, PYDC1, AP2A1, VAT1, VPS53, TM6SF1, DNAAF2, SEZ6L2, PRNP, KLHL22, CCR10, SIRT3, DUOX2, MATK, KIRREL3, MAGED4B, GPR179, HCCS, TNPO2, WNT5B, C19orf73, RPS6KA5, LARGE1
Column: elife-70779-fig8-data2.xlsx-Raw_enrichment_results-Unnamed_750
Caption: of the adjusted p-value of each term. See also Figure 8—source data 1 and **Figure 8—source data 2**  Enrichment results of the genes in the consensus module (colored ‘turquoise’)

Genes (255): ZNF93, RAPGEFL1, BCO2, SP6, KCNG2, ZNF526, NOMO3, RFC5, TRAP1, TOM1, ZFR2, RMC1, NEU3, RALBP1, ZNF563, TASP1, SC5D, MSL3, AP2A1, FBXO21, CLTCL1, MED26, AAGAB, RUNDC3A, MYCBP2, CAPRIN2, EDC4, STRN3, FBXL14, XRCC1, MSANTD4, VMA12, SART3, MAPK8IP1, CTXN2, TMEM132E, FXYD2, RTL10, B9D2, CDKL1, USP51, CCDC120, ZSCAN2, CHRNA4, DGCR2, GEMIN4, SCML2, ERC1, FAM171A2, UNC79, MGAT3, CA7, WSCD2, PWWP3B, PSMD13, ESRRA, APOOL, DHRS11, NOB1, OSBP2, CLCN4, MLX, MORN4, ZNF66, KCNC3, TRIM72, DNAJA3, GPR68, LIN52, MAGIX, NF2, PTRH2, NR4A1, CDCA5, SYT12, GOLGA8H, GID8, CLIP3, MESP2, DOK4, ACSL4, ZNF441, NACC1, GNA11, METTL22, ANKRD13D, BBS4, JMJD6, CORO7, KCNQ2, SLITRK5, UBE2S, SLC9A7, CYTH2, PTPRT, LIN7A, XYLT2, FARSA, TMUB2, IQSEC3, MBD2, NLE1, WDR44, TAC3, DNMT3B, FASN, SEZ6L2, ST8SIA5, SLC2A3, PITPNB, PPP1R13B, PPP1R16B, CNTNAP1, FSD1, SRP54, KCNA4, AHNAK2, KPNB1, FAM110A, KIFBP, SYNGR1, PPFIA3, PI4KA, PCDH19, COPB1, FXYD7, SLC17A7, ZNF711, CACNA1C, HSDL1, VPS39, GGN, PRPSAP1, NGB, IPO5, KCNN4, DRG2, ZNF77, HRH3, CTSF, SLC23A2, PRNP, SOCS7, FGF9, PYGB, SIAH3, NPIPA2, F7, ATP2A3, LOC122526780, BAIAP2, APPBP2, KLK5, FOSB, DNAJC24, EXOSC6, CALY, KICS2, DMWD, BAIAP2L2, NBR1, ZNF285, SIRPA, MPP3, INTS6, ABCA3, CDADC1, TRIB3, MCTS2, INPP5A, STXBP6, PRPS2, CACNB3, SLC25A42, ZSCAN18, ATRN, ZNF682, CENPV, GRIN2A, AQP11, PTGIS, MINK1, KRT81, SLC16A8, ALOX15, SEC23A, DENND6B, TM9SF2, ACY3, CCDC47, DDA1, TXNRD1, GLT1D1, FBXO33, HCN4, ZNF843, DACT3, SUCLA2, DRICH1, ATP6V0D1, ALOXE3, CA4, KCTD13, ALG11, BTBD10, TEF, NEFH, ZNF774, TIMM29, FBXL20, FHOD3, TMC2, TOMM34, STK35, ACVR1B, MYPOP, ANKLE2, CCND2, RPA1, CIAPIN1, VPS51, AP1S2, GRB2, RAP2A, MEGF8, TTC9, TSPYL2, KLHDC4, CEP170B, KLHDC2, GJD2, PPIP5K1, SPRYD4, NUAK1, ELAC2, ARL4D, PRSS8, EFL1, MYBBP1A, GPR173, ZNF830, SAMD15, DPF1, ZSWIM9, GART, RPAIN, CHRNA7, ASIC2, COL6A1, NMRK2, AFG2B, NXPH4, DDX28, PPP1R9B, PNMA1
Column: elife-70779-fig8-data2.xlsx-Raw_enrichment_results-Unnamed_751
Caption: of the adjusted p-value of each term. See also Figure 8—source data 1 and **Figure 8—source data 2**  Enrichment results of the genes in the consensus module (colored ‘turquoise’)

Genes (254): HS3ST3B1, ALKBH1, MYPOP, KRT8, TDRD9, PTPRA, CABP7, MRM1, ARL14EP, SLC23A2, HDHD2, ZNF329, MPHOSPH8, WNT5B, R3HDM2, POLR2C, PRDM10, EVPL, WSB2, KCNQ2, EPOP, KRT86, EXOSC6, UBE2O, SVOP, WIPF2, AP2B1, PPP1CA, MSL1, EEF2, JOSD1, TLK2, VCPKMT, INSM2, GDPGP1, GLTPD2, OTUB2, NOS1, SPINT2, ERC1, FMN1, NOMO1, ALOX15, TSPYL2, TMEM132D, ATCAY, UBQLN2, SUCLA2, BORCS8, MYBBP1A, FXYD6, RIC8B, HCCS, SGCG, RTN2, FRMPD4, ZNF222, CALCA, XBP1, NIPSNAP1, GARIN5A, LRFN5, MYO15A, TMED8, KATNB1, LRTM2, RUSF1, ZNF592, FOXRED2, MAGIX, GLRA2, IPO5, CELF5, NUDT15, KCNS1, IER2, GTPBP3, NPTN, CKMT1B, CALM3, TMEM35A, KBTBD3, STK35, SLC30A4, RPS6KA4, KPNA3, STK24, SART3, DZIP1, SORL1, ZNHIT2, TAMALIN, FKRP, ATXN7L3, MEIOC, ATL1, DCUN1D2, KCTD14, APPBP2, DBNDD1, DEDD2, EID3, PTGES3L, HK1, C17orf107, RETREG3, WDR7, AHNAK2, PRMT1, CALR, DGKZ, FAM171A2, ADCY9, GAL, CNMD, ATF5, WFDC1, FGD1, TMEM143, DUT, RAD51D, CA4, PHLDB3, CCDC88C, ZNF430, SYP, RCN1, PVALEF, ZNF229, PGRMC1, PARD6A, ANKRD29, L3MBTL1, LTBP2, SPTBN2, LIG3, CCDC188, HES7, UNC45A, MIEF1, RND1, CELF4, PNPO, AARS1, B4GALT5, JAG2, TPX2, SGSM2, SPATC1L, GRK2, DENND5B, EPN1, DUSP3, CDIP1, TLE6, PPFIA2, C2CD4C, DHPS, TIGAR, PRR14L, CSNK1D, ZNF711, UBOX5, CPEB1, GLS2, C15orf61, SBF1, NECAB3, MED31, DMKN, CHRNA7, MEIS2, FKBP4, ZNF682, LYPD5, VPS51, CORO1C, CSNK2A1, CCDC87, ATF7IP2, ZNF66, CHM, TMEM38A, SNPH, SCAF1, SPRED3, RTL9, SULT2B1, CTU2, CCNF, TRAPPC6B, DOC2A, XYLT2, USP11, NAB2, PI4K2A, B4GALNT1, ZNF529, MPP2, DESI1, KCNJ4, SPRN, EEF1A2, GSK3A, TOP1, KCTD13, ZNF843, UNC119, GINS1, TRMT6, ZNF106, CABLES2, PKP3, CRK, MAP3K9, COPB1, ESRP2, CACNA1G, IGLON5, CKAP2, ADORA2A, CDKL5, HCN4, PAK3, CHAF1B, ADISSP, SMARCA4, PLD6, MPND, GH1, NAPG, AP4S1, FOXJ2, ZNF69, SCEL, RTN4R, DNAJA3, SYAP1, ZNF287, PITPNM3, NDUFAF5, ABAT, ZNF410, TBKBP1, MFSD11, SLC9A5, DRD2, PCCA, ADGRA1, NOVA1, SEPTIN5, TPBGL, SNAP29, XPOT
Column: elife-70779-fig8-data2.xlsx-Raw_enrichment_results-Unnamed_752
Caption: of the adjusted p-value of each term. See also Figure 8—source data 1 and **Figure 8—source data 2**  Enrichment results of the genes in the consensus module (colored ‘turquoise’)

Genes (251): ZNF544, ZNF267, AARS1, FBXW9, MEAK7, AP3B2, PVALB, TCP11L1, NALCN, FZR1, TOX2, SVOP, CCDC144A, NIN, ZNF382, KLHL35, CACNG5, CDC6, RCCD1, ZNF878, FBXL14, ADSL, ZW10, CHRM4, LASP1, ADAM11, CHM, ALPK3, GGNBP2, NUDT14, SLC43A2, FASTKD5, THRSP, DOC2A, PRPS2, ZNF714, SPATA2, ALOX15, TMEM186, LRRC36, NKRF, GAS6, LRRC57, C17orf100, SREBF2, FBXO33, PIGS, MED31, UBASH3B, CYGB, DBP, NRXN2, C12orf75, ZSCAN5A, TLE5, SCN4B, DEPDC5, CDS2, TRPC5, CLEC16A, DNAL4, PRMT1, FLCN, TBC1D10C, PTPRT, UBE3B, PLA2G15, SACS, ST8SIA3, CDIP1, COPS2, PIGT, MAP1S, TP53TG3D, TEDC2, LRRC56, MMP15, CALCA, MGRN1, CACNA1C, SAMD15, PTGES3, ANKRD13D, TEDC1, TESMIN, NOVA2, ZNF778, M6PR, EEF1A2, MAGED2, CYB561, INSC, GNAL, GLA, FANCM, RS1, MAP1LC3A, CATSPERG, TACR2, CCL3, TLCD3B, SLC6A15, FNDC3A, MGAT5B, APPBP2, PCNT, PDXDC1, PFAS, SPTBN2, CREB3L3, LSM12, PCDH8, SUGT1, TUNAR, GFOD2, ZNF74, PRMT7, KSR2, SRXN1, ZNF41, NR4A1, ZNF180, PSPC1, ACYP1, NLE1, CAMTA2, RAB40B, UPB1, SIM2, CAPN1, MAP2K5, AASDHPPT, AVPI1, ST3GAL2, STK24, SPRED1, ACACA, KCNC3, COCH, AP2A1, NPIPA7, STMN3, SEMA6B, RGS6, KRT18, PRR15L, TTC19, CACNA1F, CORO7, EPN3, XKR7, TOP6BL, MSL3, GLTPD2, TMC2, ASPDH, SPIN3, TLK2, NANP, FKBP11, NCAN, NPTN, MACROD2, GNRH2, DLEU7, NUDT15, ARHGAP35, MAPK8IP2, POLRMT, ARVCF, AGAP2, KREMEN1, CHRM5, TRIP11, SLC7A4, ALKBH5, NRXN3, ANKRD24, DOK4, STRN4, FERRY3, MPP3, WIPF2, SRP54, PAK3, MINK1, UBXN6, SLITRK1, NOP56, ITFG2, ARK2N, KRABD5, CORO1C, ZNF575, ABTB3, CTIF, RIMBP2, RAD23A, SLC25A17, ZNF430, ZNHIT2, BMP2, SP6, RBBP7, RNF215, SYNDIG1L, RALGAPA1, KRT81, PHLPP2, ZSWIM4, RUNDC1, SLC12A1, CA10, DNAJC24, NF2, ZNF223, NPTXR, NXPH4, RAB3D, CIC, TUBG1, AMN1, GID8, RAP1GAP2, CKMT1A, TAOK3, DIAPH2, INHBE, IQSEC2, CYP2E1, TTC39C, APLP2, SIN3B, PCCA, INSYN1, FSCN2, HS6ST3, ASPG, UPK1A, GNS, CDC25B, HAS1, HNRNPL, PGBD4, WNT5B, SYNGR4, DOC2B, OPA3, KNDC1, RUNDC3A, GALR2
Column: elife-70779-fig8-data2.xlsx-Raw_enrichment_results-Unnamed_753
Caption: of the adjusted p-value of each term. See also Figure 8—source data 1 and **Figure 8—source data 2**  Enrichment results of the genes in the consensus module (colored ‘turquoise’)

Genes (245): RMI2, NALCN, FKBP4, IL17RA, UBE3B, TPX2, CDIP1, BRMS1L, ZNF74, TNPO2, ZNF653, ACE, BTBD6, C17orf100, MYPOP, RAI1, CPNE7, ZFP90, CFAP20, RASGRP1, TIMP2, AP1B1, COPS2, PKP2, RASL10B, CBX6, ZNF563, PALM3, CD276, GLTPD2, ST13, STRN3, FAM222B, FBXL14, JMJD6, SCRT2, ZNF585A, SPIN2B, PLD6, SLC12A6, GABARAPL1, STMN3, TOM1L1, FAM241B, FLRT2, HSD11B2, ELK1, AP1S2, HAPLN4, CNMD, FGF14, SEPTIN6, LMTK3, MAGEH1, RNF215, GARIN5A, ZFYVE27, RRN3, IGFBP6, REPS2, RCN1, CHAMP1, PPP1CA, PITPNM1, INSM2, GGN, SGSM1, TADA2A, TIPE1, DYM, GNA11, MFSD12, STOML1, CACNB1, THAP11, KITLG, ZNF267, TRPC5, CYB561, VPS35, C17orf107, SLITRK5, TOP6BL, SUDS3, CRTAM, HAUS2, AHSA1, LRFN5, PMM2, OXGR1, PROSER3, MRM1, GSS, LZTS3, ZNF493, EFTUD2, CADM1, MEIOC, TM9SF2, PVR, LMNTD2, YWHAH, TMX4, MPPE1, FNDC3A, G6PC3, CHGB, FKRP, GDPD5, TBC1D24, ELFN2, NPIPA9, MARS1, ARF3, LRRC4B, ZNF473, PDHA1, MDGA2, FBXO27, LRTM2, ERVK3-1, DIAPH2, CCDC144A, KCNN1, PNMA8A, MGRN1, SYT12, RASGRP2, SLC7A6, RNASEH2B, PCDH19, SHANK3, ABHD12B, SKA3, SYCE1, AP2B1, TMEM179, TUBG2, MMP17, CAPN1, IRF2BPL, KLHL1, NRIP2, AP5S1, CTSA, NUAK1, RFC5, OCEL1, ZNF714, DUSP3, RILP, ARMCX1, TBCD, ZNF821, TIGD3, FGF22, METTL2A, PRIM1, ZCCHC12, USP27X, USB1, P2RX6, SRSF6, WDR76, CPT1C, GUCY1A2, ST8SIA5, C11orf58, LTBP2, DTWD1, PPP2R1A, CA11, DYRK1A, BCAS4, RAD51AP1, ASGR1, WNK3, PPP1R3F, CPAP, DCAF4, MCHR1, ARHGDIA, NEDD4L, MPP2, GLYR1, PRPSAP1, ZFP3, CDC6, ALG8, C14orf132, PSMD12, IGHMBP2, TM9SF4, SCARF2, GJD2, MARCHF9, KCNH4, XRCC1, GLRA2, BTBD1, MINK1, FLRT3, TNFRSF13C, GGNBP2, ADAMTS8, CACNA1A, NTRK3, ACBD4, AVP, AMBRA1, KCNQ2, GNRH2, NDEL1, TBC1D30, BBC3, MIEF2, TMEM191C, KIAA0513, NPTXR, PRR19, DNAJC5, IL34, FITM2, SHD, NFE2L1, SCN2B, R3HDM2, MAPK3, CSTF3, CAMKK1, NIPA2, TUBGCP2, LIAT1, LGMN, ST3GAL2, ZNF582, SLC35E4, KPNA3, PRDM4, TMEM145, GIT2, SV2B, TAF4B, KRT8, ZNF235
Column: elife-70779-fig8-data2.xlsx-Raw_enrichment_results-Unnamed_754
Caption: of the adjusted p-value of each term. See also Figure 8—source data 1 and **Figure 8—source data 2**  Enrichment results of the genes in the consensus module (colored ‘turquoise’)

Genes (247): UBOX5, TP53TG3D, FGD1, SLC35E4, PRKACA, MPZL3, NOVA2, RIOX1, PLCXD1, CYP27B1, DNAJC5, NAPA, HAP1, GRP, RPA1, MINK1, VPS53, TEF, ASPDH, MATK, SH3KBP1, RHOXF1, CANT1, ZPR1, FLCN, TM6SF2, LYPD5, COX11, EDC4, INTS6, CACNA1C, ZNF441, SSTR1, TRIM69, ULK1, CIPC, CSNK2A2, PCCA, AP2A1, OPCML, SERINC3, CDIN1, MFSD11, DNAAF2, ATG13, TUBGCP5, ZNF512B, WNT10B, HDAC5, PCDH8, LPCAT4, TMEM191C, AVP, PLCB1, DZIP1, ZNF208, PRH1, SEH1L, PARP2, GDE1, ACBD4, SRRM4, FANCA, TRIM9, KIF23, MAP6, KCTD1, TOX2, FGF14, SCML2, NPIPA5, KIF21A, YJEFN3, ORC6, ATP6V0D1, ACY3, TOM1L2, DHRS11, ZNF569, RSPO4, INSYN1, DHPS, CRIP2, TULP2, RTBDN, SYT12, METTL22, USP27X, JHY, RASL10B, OSBP2, TEX30, CAMTA2, PGRMC1, TRMT6, MARS1, MGRN1, SART3, ARSG, ST8SIA2, MEIS3, MEGF8, ZNF335, GSE1, PCDH19, SFRP5, AP4S1, LRFN1, YBX2, TMEM121B, NHS, WIF1, HLF, HEXIM1, QTGAL, ATP8A2, RIC8A, TBC1D25, GPR176, TANGO6, NUP88, KCNA1, SNN, VAC14, ITFG2, PIP5K1C, ZSCAN22, TCP11L1, GALC, ABHD8, MAP4K2, UBE2Z, RAP2A, USP7, NCR3LG1, ZXDB, KIAA1549L, PANK2, CCNDBP1, GLG1, KCNG1, RASSF7, CHGA, ATP2A2, LRTM2, ATP6V0A1, SCARF2, PLPPR3, PALM3, SPRED3, CALY, PDXP, LSM12, DDRGK1, MMP15, KCNC3, ARMCX3, TINCR, ZNF493, TLK2, MYADML2, TOMM40, KLHL22, GIT2, COL13A1, KCNH6, YPEL1, GABPB1, L3MBTL2, UBE2O, MMP24OS, TM6SF1, ISLR2, GLYR1, ACYP1, MPND, ATP6V0C, FBXL20, ATP2A3, XKR7, ZFP28, DUSP14, WDR44, TVP23B, NPHS1, ZNF285, GRK2, TIGD3, KRT18, KIF5A, NUDT4, NUDT10, CDADC1, G6PC3, DACH1, HDHD2, ACACA, C17orf107, RALGAPA1, CALM3, EEF1A2, ADAM11, WSB2, CBX7, ALKBH1, SYT3, B3GALT5, RHNO1, TBC1D10C, SLC25A45, NEURL4, PTPRS, MYG1, CSTF2, GGNBP2, ELMOD1, CEP170B, RBBP7, FLOT2, PCSK2, SLC27A2, TPCN2, SEPTIN3, USP35, ZNF233, GRK3, ZNF48, DET1, RFPL2, DNMT3B, CCR10, MYH10, DLEU7, MPP3, TAC3, FGF9, VRK1, FANCM, ACE, LIN7B, SMPD3, POLR3B, PRKCG, RAB3A, LIPG, NEFH, PHOSPHO1
Column: elife-70779-fig8-data2.xlsx-Raw_enrichment_results-Unnamed_755
Caption: of the adjusted p-value of each term. See also Figure 8—source data 1 and **Figure 8—source data 2**  Enrichment results of the genes in the consensus module (colored ‘turquoise’)

Genes (247): TTC36, HS6ST3, TADA2A, EFNB2, DEAF1, MEIS2, KIF3B, CNTNAP1, ANAPC7, GJD2, SPIRE2, CDH2, SEPTIN6, NXPH3, SLC37A1, IPO5, SLC12A5, GGNBP2, MANSC1, SYN3, PI4KA, CYP1A1, SRP54, DUOX2, FBXO3, KLHL33, SSBP4, NRIP2, TINCR, ACBD4, FGF14, CSTF2, RPAIN, ZNF222, MAGED2, ZNF208, KIAA0753, ACOT4, FAM174B, KLHDC2, MRM1, CSTF3, ZDHHC22, FASTKD5, FXYD2, WDR13, BFSP1, NOTUM, BRMS1L, G6PC3, CLPTM1, GAS7, LRRC4B, ZC3H7A, ZNF132, EIF1AX, TP53BP1, VPS35, MYO5B, SLC8A2, MESP1, CYB561, OSBP2, CIT, SEL1L, NUDT11, MRPL42, GOLGA7B, SLC35F2, LZTS3, KCNH4, PPP2R5B, HDAC5, UBXN6, AHNAK2, DHRS13, GAL, CLCN5, GEMIN4, ESRRB, FBXW9, R3HDM4, C19orf73, AIFM2, ADGRL1, TNK1, MMP24, LHB, METTL1, COG1, MAGEL2, ALG1, ESRP2, PITPNM1, TIMM8A, EIF2AK4, GID4, TMEM255A, HSPA8, RANGAP1, PGAP3, PRNP, GRK2, STOML1, CKAP5, TIMM50, DDA1, KLHL22, SACK1G, MLX, ZNF570, ARMCX2, ANKRD13D, DMXL2, PDPK1, CPAP, RIC8B, ZNF229, BMP2, HDIP1, CTIF, SEZ6L, KIRREL2, KIF5A, GRIN2A, NR2E3, ZNF69, CORO1C, C17orf107, SCYL1, RBFOX3, MAP7D2, KCNJ11, TSPAN9, TAOK3, GCAT, SPATA7, MATK, OPRL1, REXO5, HNRNPL, ZNF541, GNG2, SAFB, RAI2, STMN3, UBE2G1, CSDC2, INPP5J, FKBP4, ZNF285, ASPDH, TBC1D3L, ATF5, GH1, GPN3, ATP7B, ABCC1, DGAT2, TEDC1, DACT3, NDRG4, ZSCAN2, ZFP90, SIRT3, ZFR2, TEX30, SEC23A, CACNA1C, PIP4K2C, NAB2, ZNF91, KCNA5, SEC23B, PEX26, PGRMC1, C20orf202, ABCD2, GLYR1, HEXIM2, CNFN, MDGA2, ZNF512B, CYGB, CFAP20, SAMD10, ABAT, ZNF689, RNF24, SHANK1, DNAAF9, CALB2, CALCOCO1, MZT1, PRKACA, CALR, ACACA, RTN4RL1, RNMT, KLHL1, RRP7A, C16orf95, SYNGR1, NARS2, YEATS4, PUS1, SMIM17, ANO1, TIPE1, UBR7, ASMTL, ZNRF1, KPNA3, RNF152, HROB, RNASEH2B, PKIG, GGT7, REPS2, HAS3, KCNK15, VPS26B, SPRN, HEXIM1, PPM1F, BCL11B, IGFL4, THOC5, MPP2, ADCYAP1, RNF6, YPEL1, ATP9A, KCNH6, MMD, CAMTA2, MED9, PAK5, CTCF, DDN, SPRYD3, MGAT5B, ATP2A2, AMER1, CACNG8, GABPB1, CILP2
Column: elife-70779-fig8-data2.xlsx-Raw_enrichment_results-Unnamed_756
Caption: of the adjusted p-value of each term. See also Figure 8—source data 1 and **Figure 8—source data 2**  Enrichment results of the genes in the consensus module (colored ‘turquoise’)

Genes (249): NXPH4, MGAT3, UPF3B, HEXIM2, SLC17A7, NHS, JMJD6, ZNF229, LOC122526780, SVOP, PCSK1N, ANKEF1, LDAF1, MESP2, ABCC8, TMEM35A, CAMTA2, PACSIN2, FBXO31, KCNMB4, ZSWIM9, GSS, PKMYT1, SGSM2, ZNF878, SCN4A, NETO2, ZNF592, KLK7, TRAPPC6B, ADGRL1, PI4KA, TIMP2, PPP1CA, GAREM1, CHGB, ZNF668, ORC6, VAMP1, PLA2G15, ZNF91, ZNF681, NTN4, SEC23A, DLGAP1, NIPSNAP1, SLC1A6, TMSB15A, TDP1, SNX32, SLC2A13, RETREG3, B9D1, DDX10, TCEA2, THYN1, CSNK2A2, BUB1B, FMNL1, G6PC3, MAP1A, SPNS2, ARHGEF25, TMEM25, ZC3H12B, PSMD13, TOMM40, DRG1, SENP3, OPRL1, TEX30, CLMP, STK24, ZFP3, CCDC47, ANKRD54, EPS8L2, STRN4, CDCA5, CSTPP1, SAFB, PSMD3, LIN7B, METTL22, PNMA1, USP7, ZNF324B, GEMIN7, HEXIM1, DNAAF2, SAMD10, GPR137C, SPAG4, MBD1, ACY3, COASY, PHLPP2, MAGED4B, SCO1, GALNT9, UNC79, DLEU7, RAB37, SYT3, PNMA8A, ANKRD13D, TMEM63C, KCNK15, NOMO3, FLRT2, SEZ6, JAG2, CYP2E1, NUDT10, NIPA2, TRO, ZC3H7B, DESI1, TADA2A, NIP7, RINL, GPN3, PIP4K2C, ASPHD2, CFAP119, DUS1L, IGFBP6, SLC35G6, GLOD4, TNFRSF11A, NOG, NKRF, LONP1, DUSP14, CYP46A1, PITPNM3, SLC24A3, RHEBL1, CDH22, OXGR1, SOCS7, FXYD6, RAD23A, AFG2B, RHNO1, LRRC4B, VCPKMT, DMXL2, GLA, SCML2, DACH1, INSM2, EIF1AX, ELL, TOM1, BORCS5, BECN1, HROB, IRF2BPL, FBXO3, LZTS3, RAI1, TMX4, EFNB2, SNAP29, TENM4, ISLR2, ZNF675, TESMIN, SEMA6B, ATP23, ZFP64, LRRC20, PKNOX1, CBX5, ZNF519, ABTB3, DHRS11, ITFG2, DNAJC5, PIP4P1, GNPNAT1, SNPH, FKBP4, FAM216A, LOC102724594, DPF1, POLR2E, SENP8, CDK8, SELENOV, CDIN1, BICDL1, ACE, FAM117A, SACK1G, HDAC5, PRMT8, ATCAY, CLIP3, CAPRIN1, ATF7IP2, CRTAC1, PBX4, CARMIL2, PHLDB3, SHROOM2, MAPK1, NALF1, SPRED1, RIMS4, C1GALT1C1, WNT11, CMTM4, NDN, ANAPC7, ADISSP, LMAN1L, CDC25B, ATP8A2, ALG11, TMEM191B, CDH3, ZNF835, NECAB3, RTBDN, ZNF223, LRRC28, LYSMD2, ZNF473, KAT14, TMUB2, ADRA1D, MBOAT7, GSPT1, RSPH14, CBX8, UNC13A, MYO5B, KRTAP5-7, MBTPS2, SPOP, ADAT1, TUBB3, LYSMD4, INTS6, SUDS3, KPTN, KLF5
Column: elife-70779-fig8-data2.xlsx-Raw_enrichment_results-Unnamed_757
Caption: of the adjusted p-value of each term. See also Figure 8—source data 1 and **Figure 8—source data 2**  Enrichment results of the genes in the consensus module (colored ‘turquoise’)

Genes (248): SLC47A1, OPRL1, PARP11, PRDM4, GSS, FMNL1, BRMS1L, TBC1D3L, TUBG1, PDHX, TEKT5, FKRP, SNRPN, GAL, MFSD11, TEF, TRMT6, TMEM143, ZNF280B, DUSP14, MAST1, ASXL3, MAP3K14, GINS3, MYG1, RIMS4, C19orf73, ABAT, RNASEH2B, NMRK2, VSTM2B, SPIN3, RAPGEFL1, PTPRR, IRS2, REX1BD, PRSS8, ACACA, CIPC, GPN3, IRGQ, GDPGP1, CYP24A1, ZNF681, HSD11B1L, KLHDC4, VPS51, MNT, KIAA0753, ZNF410, CDC25B, TMEM255A, DGCR6, FXR2, TTLL1, MYBBP1A, GPR176, KLK10, TM9SF2, GATD1, HDAC5, NUDT14, CNNM1, PEG3, NALF2, SPOCK2, KCNC3, RAB35, AKAP8, ARMCX1, NRIP1, ZNF529, POLE, ZNF219, MRM3, EEF2K, SRRM4, TCEAL1, NGB, MIEF1, GRIA3, PDHA1, EFNB2, SNAP29, CHTF8, NUP88, PARP6, ZNF563, FASN, AMDHD1, TUBA1B, CKAP2, ARHGEF25, NAA20, TBC1D10C, SLC1A6, ZNF675, NACC1, PRMT1, POLR3F, LYSMD2, C11orf87, FBXL19, FADS6, ITGA3, RGS9, TOM1L2, CERS3, MMP24OS, MBD2, TMEM186, B9D1, GVQW3, NDN, PRNP, SHANK1, EEF2, SYTL2, PARN, CDKL1, NAPA, PTPRS, CA7, ZNF14, IGHMBP2, SYT3, SYCE1, TMOD2, PRMT7, UCHL3, RAI2, U2AF1, PANK2, FAM117A, ASB16, PSMD7, DISP2, NUDT11, PPTC7, LRRK2, ZNF512B, SREBF2, PNMA8B, ARCN1, SCN4B, MED31, POLR2A, ZNF575, FAM216A, FBXO33, HDIP1, CDH7, ALPK3, EPOP, KCNH6, ZNF229, SEPTIN6, HROB, SLC16A8, SLC30A4, CAPRIN1, PSMC1, PKP3, CANT1, IFFO1, PTGES3L, GEMIN7, DCC, LENG9, PJA1, GIT1, SNAP25, DGKE, PARD6A, NALF1, C11orf68, ASB2, SLC16A7, PPP1CA, TSPAN9, WASF3, EML1, CDKL5, CLDN6, RBM12, GRAMD1B, RAP2A, NRIP2, ACAD8, PSMC4, ZNF682, MEIS2, ACP2, TP53RK, APC2, PLCB4, VAT1L, NF2, MN1, PDE1B, FAM156A, UBE3B, TCEA2, CBX4, R3HDM2, GNAZ, CDKN3, KLHL34, ATP7B, DDRGK1, MAP1S, CYP1A1, PPIP5K1, ZNF180, LYSMD4, CPLX3, MSL3, GALC, SPINT2, SLC25A23, ADPRM, TMEM191C, TMED6, EIF4ENIF1, SIRPB1, LRFN1, EPB41L3, RASD2, ATXN7L3, KLHDC2, ITFG2, PIM2, GNPNAT1, KRTAP5-9, RNF6, CREBL2, TIMM8A, MLX, HAPSTR1, ZNF324, ESCO1, KCNC1, PPP1R37, LOC102724594, KLF5, EIF2S3, ITFG1, YWHAB
Column: elife-70779-fig8-data2.xlsx-Raw_enrichment_results-Unnamed_758
Caption: of the adjusted p-value of each term. See also Figure 8—source data 1 and **Figure 8—source data 2**  Enrichment results of the genes in the consensus module (colored ‘turquoise’)

Paper: PMC9005191 (part 74 of 167)
